Gene lists read by software from the paper's tables and supplementary files (Rummagene). Names were converted to human gene symbols, whatever the organism studied; row order is not kept.

Genes (19): RPS13, RPS18, RPS21, RPS17, RPS25, RPS15, RPS20, HTR1E, RPS24, RPS23, RPS19, RPS16, RPS27, RPS5, RPS26, RPS28, RPS29, FAU, PSMD1
Column: v1.xml-Table_A2-Sample

Genes (14): RPS23, RPS27, RPS18, RPS26, RPS28, FAU, RPS25, RPS24, RPS29, RPS20, RPS17, HTR1E, RPS19, RPS21
Column: v1.xml-Table_1-Sample_1

Paper: PMC13509299
